Paper: PMC8553627 (part 1 of 2)
Source: Rummagene, which extracts columns of genes from supplementary tables. Genes are given as human symbols even where the study used another organism, and not in the table's order.

Column: 41593_2021_923_MOESM4_ESM.xlsx-DLN-Gene
Caption: examined differentially expressed genes (DEGs) in the scRNA-seq dataset for each cluster between the C9-L**1**  DEGs by cell type for H-L1/H-L2 versus C9-L1 ALI-COs
Genes (309): PTPRD MAP3K13 KAZN GPR22 ENAH BEND6 CD99 LDHA BDNF MT-ND3 ATP1B1 ATXN10 EZR CHST2 PLPPR4 CD47 SCG2 TMSB4X KCNMA1 RUNX1T1 INSM1 DHRS7 VSNL1 ATP6AP2 SATB1 PHLDA1 HMGCLL1 NXPH3 FZD7 NELL2 HS6ST3 CXXC4 GNG3 SERINC5 NTS B2M SEPTIN4 NAV3 TSHZ3 B3GALT2 PTPRS PAK3 KIF21A CDH2 RPL29 VTA1 PCDH9 APBA2 RAC3 KIF3B MDGA2 SEZ6 TMSB10 NUAK1 UBE2QL1 PDE4DIP CDH6 PRKCB PSIP1 GADD45G MGLL PLXNA2 RGS6 H4C3 HMGB2 PNPLA3 CYRIA USP9X PEBP1 RFTN1 PRKAR2B SSBP3 TYW3 SRCIN1 NAP1L1 RPL34 FGFR2 RPRM RALYL NCOA1 NYAP2 CTNNA2 FDFT1 ZNF506 SV2A PGM2L1 SLC44A1 LHX2 LMO7 EPCAM RYR2 ZNF467 CYP26A1 CSRP2 SEL1L3 LY6H TCAF1 TMEM108 KCNF1 AFF3 LPL HLA-A MYT1L SSBP2 RBFOX1 ZNF605 ACAT2 KLHL14 DUSP4 TFDP2 PUS7L SORCS1 OMG PLK2 JUN IGFBP3 STMN2 EPHB6 NHSL1 PID1 C1QTNF4 CELF4 TSPAN18 ZNF462 DPP10 BEX5 SPRN RASGRP2 SEPTIN6 MAP6 SSTR2 GOPC VGF CCNB1IP1 ATP2B2 ST3GAL1 PSMG3 TTR DACT1 PPP1R1B ATP5F1E NBL1 GTF2H2 EFNB2 C8orf34 NRGN GRM3 RPL32 SPOCK1 PTMA FAM13A C17orf58 SEZ6L SYN3 FABP3 FKBP1B FARP1 COMMD6 NREP MPPED1 NBEA GRIK3 WIPF3 PGAP4 ZNF608 TRAPPC4 ARL4D BAZ2B SYT4 ABI2 EMID1 DSTN FXYD7 GPC2 IER5L CCNI ROBO2 ACSL3 ADCY1 SRSF3 NR4A3 WNT7B FLRT2 ARMH4 TMEM132B PEX5L PDZD2 H1-0 C14orf132 PRSS23 GAS7 COL25A1 RPL37A KHDRBS3 MED14 PGBD5 EPHA7 MMP24OS VAMP2 GOLGA8A ZNF439 OSBPL1A HS3ST4 DRAXIN LMO4 NDUFS5 CAMK2N2 PTTG1IP GOLGA8B NETO2 AKAP7 MZT2A SHC3 PTPRZ1 CTSF NEO1 SLITRK5 SYT6 CPVL CDC42EP3 TCEAL5 MEF2C PGRMC1 S100A10 NGEF MGAT4C NPTXR NR2F1 CNTN1 FBXL17 BHLHE22 PBX1 FBXW7 LSAMP ZNF283 NEGR1 GATAD2A LDB2 CSPG5 SCG5 SOBP RASL11B RIPOR2 RPL38 LMO2 FEZF2 CADM4 SMARCD3 SRPK2 NAP1L3 LIN7A FGF13 CHCHD2 POU2F2 FOXP2 RBM3 RAB3A BACE2 NRP1 SOX11 ATRNL1 CAMKV CXorf38 PAK5 MARCHF3 FRMD4A RPL39 TPM4 HMGB1 ETFB JAM2 SRGAP1 PCDH8 SLITRK4 GAP43 SOX5 PCM1 DAAM1 RPS26 LDAF1 CAMK2N1 ZNF704 SCD5 TLE4 CHPT1 DNAJC15 METTL2B EPB41L3 RPS4X PRSS12 SEMA3A SLC1A6 NTRK2 PSMD1 RAB12 PODXL2 ZBED1 SNAP91 LBH MAP4K4 FAAP20 DCC ARHGAP20 SH3RF3 FAM107B CADM2 DDX3X KCTD12 BEX2

Column: 41593_2021_923_MOESM4_ESM.xlsx-Astroglia-Gene
Caption: examined differentially expressed genes (DEGs) in the scRNA-seq dataset for each cluster between the C9-L**1**  DEGs by cell type for H-L1/H-L2 versus C9-L1 ALI-COs
Genes (171): ACTB GPX4 VPS37B IFITM2 RPL24 SNRPB RPL41 MRPL23 HLA-C JUN SCD ACTR3B PLEKHO1 EEPD1 RTN1 SEPTIN11 RPS4X MT-CO1 C1QL2 SDCBP RPL13 RPS3A SIRAL2 GAS1 FABP7 TXNIP ALDH7A1 DHRS7 CARHSP1 HKDC1 EMP3 PMP22 CALM1 PTH2R LMO4 TULP3 CNTNAP3B POU3F4 NHERF1 RPL7A IER2 CYB5A USP9X RPS15 RAB12 TAGLN2 EEF1A2 CALM2 RRAS HSP90AA1 ZNF506 RPS17 TMEM132B ATP5ME OLFM2 KCNN3 MT2A NDUFC2 CRYZ PSMG3 SLCO1C1 PRDX1 GOLGA8A MLLT11 ASPH CPE RPS26 MDFI TRIM9 LHX2 HLA-A LGALS1 H1-0 CRH SPRY2 AGT DCX APOE RPL9 NNAT MED14 RPL39 ZNF680 BCL6 GPM6B TMEM108 SYT11 RGCC GPX3 MT1X EGFL7 CAMK1 TMSB4X FOS ITM2B CHN1 AKR1C2 MMP24OS FAM3C NDUFB11 TMEM132A FMR1 SEZ6L TRUB2 EGR1 ID4 PEA15 RPL36 GNG3 ENO1 NPY TSPAN3 PPDPF BEX3 PDGFRB EFNB2 PUS7L RPL32 IAH1 RPL23 DDX3X TCEAL5 KCNQ2 GTF2H2 SERINC2 CD9 RPL7 PRDX2 MT3 RPS24 C1QL1 CAT AP1S2 TXN HSPA5 NRG1 HES1 MAP3K13 TMEM59L MOXD1 CD99 RPL27 SFRP1 CASP3 RPS6 CD59 BST2 ATP1B2 SDC2 CXorf38 RPL35 LGALS3 CST3 RPL31 TMTC4 RPL37A METTL2B RPL38 PMP2 PKIB LMO1 SOD1 ZNF439 TTR ISYNA1 S100A13 UBC DSTN LY6H PDLIM4 GRIA2

Column: 41593_2021_923_MOESM4_ESM.xlsx-ULN-Gene
Caption: examined differentially expressed genes (DEGs) in the scRNA-seq dataset for each cluster between the C9-L**1**  DEGs by cell type for H-L1/H-L2 versus C9-L1 ALI-COs
Genes (117): CCDC71L LY6H NEFM PGAP1 FMR1 ADCY1 EEF1A2 SRCIN1 ARHGDIG TTC9B RPS28 ATP6AP2 PCDH11X PLXNA4 GNG3 PNRC1 AKAP7 JUN PPDPF SERPINE2 PRP4K TCEAL5 NDUFS5 EIF1B EZR CASK TUBB2B PCDH8 KHDRBS3 RPL36AL PUS7L RAC3 NFIX HNRNPM RPS11 LPL ZNF704 RPL12 NFIA ZNF605 USP9X DDX3X PTPN4 LHFPL6 DNER BTBD8 GOLGB1 PSMA7 GOLGA8A TUBA1A PAK5 METTL2B PHLDA1 TXLNG MXD4 WSB1 NDUFAF2 FKBP1B IAH1 MXRA7 EIF4G2 DEAF1 PSMG3 RPS4X DOK5 RPL39 MYO6 SSTR2 PTPRS MT-ND5 PIK3R3 RPS6 PIK3R1 DPF1 NR2F1 SVBP NRP1 MN1 MARCKS CYRIA DACT1 UBC PAK3 RPS23 TAFA1 ARL4C DAAM1 DPP6 NEFL HPCA ROBO2 TXNIP PCDH9 LHX2 MT-ND3 PNN LRRN3 TUBB CLMP TFDP2 CKB NPTXR CSRP2 RAB3A TTR PHAX MZT2A TCF4 SLA CHCHD2 NRXN1 LDOC1 TSPAN18 FEZ2 PTPRD BCL11A TRA2B

Column: 41593_2021_923_MOESM4_ESM.xlsx-imN-Gene
Caption: examined differentially expressed genes (DEGs) in the scRNA-seq dataset for each cluster between the C9-L**1**  DEGs by cell type for H-L1/H-L2 versus C9-L1 ALI-COs
Genes (36): EIF1B MT-ND2 JPT1 MT-ND1 RPL39 SLA CLMP MT-CO2 HSP90AA1 MT-ND3 MT-CO3 MT-ND4 PALMD NDUFS5 TTR EEF1A2 MARCKS ENC1 KMT2C PTMS CHCHD2 MT-ATP6 TUBB2B CKB POU3F2 RPS4X RTN1 UBB EZR TUBA1A MT-CYB MT-CO1 GAP43 MEIS2 GNG3 SSTR2

Column: 41593_2021_923_MOESM4_ESM.xlsx-IN-Gene; 41593_2021_923_MOESM4_ESM.xlsx-CP-Gene
Caption: examined differentially expressed genes (DEGs) in the scRNA-seq dataset for each cluster between the C9-L**1**  DEGs by cell type for H-L1/H-L2 versus C9-L1 ALI-COs
Genes (9): MT-CO1 RPS4X MAP3K13 POU3F4 RPL39 HSP90AA1 TXNIP TTR CD99

Column: 41593_2021_923_MOESM4_ESM.xlsx-IP-Gene
Caption: examined differentially expressed genes (DEGs) in the scRNA-seq dataset for each cluster between the C9-L**1**  DEGs by cell type for H-L1/H-L2 versus C9-L1 ALI-COs
Genes (88): TUBA1A MEST RPS4X NSG1 MZT2A RPS14 CHCHD2 FIGN EOMES SSTR2 NSG2 HLA-C GNG4 NHLH1 RPL29 ATP6V0E2 DDX3X RTN1 USP9X ISLR2 RPL27A MEIS2 HES6 SEZ6 RPL31 RPL23 MMP24OS TUBB2A TMEM108 CXorf38 PDLIM4 EGR1 FRMD4B GAS1 ELAVL2 MT-ND3 TFDP2 MACROH2A2 GRIA2 TUBA1B NEUROD2 NEDD4L GAP43 NNAT HBP1 ZEB1 GNG5 SERPINF1 VPS37B LEMD1 DCX HES4 TNIK RPL39 MT-CO1 GOLGA8A TTR TMEM158 H1-0 IGFBP2 IFI27L2 TMEM132B SOBP EZR CDH4 SRCIN1 PCDH7 POU3F4 PLK2 RPL37A LY6H SOX11 KCNQ2 ACTB MAP3K13 NEO1 ARHGAP5 LTBP4 RPS9 EEF1A2 NDUFS5 VCAN HYCC1 PPDPF UBC CAMK2N1 PSMA7 CKB

Column: 41593_2021_923_MOESM4_ESM.xlsx-iRG-Gene
Caption: examined differentially expressed genes (DEGs) in the scRNA-seq dataset for each cluster between the C9-L**1**  DEGs by cell type for H-L1/H-L2 versus C9-L1 ALI-COs
Genes (91): PAFAH1B3 PSAT1 HES1 RPL39 ZNF680 EZR CCNE1 BIRC5 ELP5 TUBA1A PALLD MAP3K13 CRMP1 VIM TXN CYB5A HLA-A BTG2 LEMD1 KCNQ2 MMP24OS ENO1 MT-ND1 IAH1 MT-CO1 ITGA2 FBLN1 HSP90B1 TTC9B NDUFC1 SEZ6L RPL22L1 MNS1 IQGAP2 NDUFB11 CXorf38 MT-ND3 MTCH1 CENPF HLA-C UTP14A C11orf96 GADD45G ACOT9 KCNG1 BROX RPS26 RPL29 ATP6AP2 ID4 DHFR ELAVL4 STOX1 CHCHD2 MDFIC DCX EEF1A2 MT2A ECT2 DIPK1C STMN2 PHAX GPM6B EGR1 THY1 USP9X H1-3 MT-ND5 KTN1 BICD1 POLE4 MLLT11 TTR UBC TTC3 BARD1 GOLGA8A VPS37B SLA STK39 COPS9 BEX3 NNAT GNG3 MEST FOS POU3F4 GAD2 SPIRE1 MRPL23 SIRAL2

Column: 41593_2021_923_MOESM4_ESM.xlsx-OL-OPC-Gene
Caption: examined differentially expressed genes (DEGs) in the scRNA-seq dataset for each cluster between the C9-L**1**  DEGs by cell type for H-L1/H-L2 versus C9-L1 ALI-COs
Genes (43): CXorf38 CKAP2 EGR1 CLU METRN DDX3X RPS26 IFITM3 RPL39 MMP24OS RPL36 H1-0 VPS37B TTR RPL29 TNIK RPS4X RPL35 KCNQ2 LRRC4C ZDHHC4 ARL8A CST3 TUBA1A EEF1A2 MAP3K13 RPL41 TMSB4X NNAT MT-CO1 MT-ND3 RPS17 HOPX HSP90AA1 RPL32 DCX TCEAL7 RPL37A RPL31 PRXL2A MRPL23 UBC RPL38

Column: 41593_2021_923_MOESM7_ESM.xlsx-Astroglia_C9-L2_ME-ME_lightcyan_genes
Caption: from patients with ALS, were found to be the highest in astroglia and DLNs: **4**  Significant WGCNA module eigengenes per cell type in C9-L1 and C9-L2 ALI-COs
Genes (18): HAP1 CROT S100A16 ITM2C PCSK1N PCDH11X ASCL1 CD9 C1QL2 CD99 SYNE2 SNAP25 HOXB2 PLAT ANGPT1 MPC1 LTBP1 CTXN1

Column: 41593_2021_923_MOESM7_ESM.xlsx-Astroglia_C9-L2_ME-ME_tan_genes
Caption: from patients with ALS, were found to be the highest in astroglia and DLNs: **4**  Significant WGCNA module eigengenes per cell type in C9-L1 and C9-L2 ALI-COs
Genes (23): NDRG2 CD38 B3GAT2 BCAN PCDHGC3 VCAM1 SCRG1 METRN ANOS1 PSAT1 CSPG5 PON2 AQP4 ID4 DDAH1 ALDOC GPM6B PHGDH APOE OGFRL1 VEPH1 HES4 TFPI

Column: 41593_2021_923_MOESM7_ESM.xlsx-Astroglia_C9-L2_LIGHTCYAN-Genes
Caption: from patients with ALS, were found to be the highest in astroglia and DLNs: **4**  Significant WGCNA module eigengenes per cell type in C9-L1 and C9-L2 ALI-COs
Genes (11): ASCL1 SNAP25 ITM2C SYNE2 PLAT LTBP1 CD9 HAP1 CROT ANGPT1 HOXB2

Column: 41593_2021_923_MOESM7_ESM.xlsx-DLN_C9-L2_ME-ME_lightgreen
Caption: from patients with ALS, were found to be the highest in astroglia and DLNs: **4**  Significant WGCNA module eigengenes per cell type in C9-L1 and C9-L2 ALI-COs
Genes (16): COL25A1 TRPC4 TMEFF2 FGF12 DIRAS2 SLC17A6 KHDRBS2 KCNJ6 C1QL3 ADCYAP1 CHGB ZCCHC12 RBP4 SPHKAP GABRG3 GABRG2

Column: 41593_2021_923_MOESM7_ESM.xlsx-DLN_C9-L2_ME-ME_orange
Caption: from patients with ALS, were found to be the highest in astroglia and DLNs: **4**  Significant WGCNA module eigengenes per cell type in C9-L1 and C9-L2 ALI-COs
Genes (10): SLC15A5 PTPRR TRHDE UNC13C IQCJ KCNC2 XKR4 KLHL1 SV2B CREG2

Column: 41593_2021_923_MOESM7_ESM.xlsx-DLN_C9-L2_LIGHTGREEN-Genes
Caption: from patients with ALS, were found to be the highest in astroglia and DLNs: **4**  Significant WGCNA module eigengenes per cell type in C9-L1 and C9-L2 ALI-COs
Genes (8): SLC17A6 GABRG2 TMEFF2 FGF12 TRPC4 KCNJ6 ADCYAP1 SPHKAP

Column: 41593_2021_923_MOESM7_ESM.xlsx-Astroglia_C9-L1_ME-ME_black
Caption: from patients with ALS, were found to be the highest in astroglia and DLNs: **4**  Significant WGCNA module eigengenes per cell type in C9-L1 and C9-L2 ALI-COs
Genes (101): DDAH1 RPS27 MTLN HM13 VCAN EEF1B2 ULBP1 VIM BAX FASN HLA-A PHYH B3GAT2 IFI6 LIMA1 TMT1A ATP1B2 TPD52 IL33 PCDHGB6 MAFB GPRC5A LIPG ATP6V1F TRIB2 STMN4 ROBO1 ADM2 PBXIP1 RPS21 PTP4A1 CROT RPS28 IGFBP5 RPL29 EDN1 HMGA1 SLCO1C1 TPT1 SSR3 RPS5 FAM171B RPL26 RSAD1 LCNL1 RPS4X RPS2 RPS6 TAGLN2 HLA-C P3H2 CRH NDRG4 NOP53 PIK3IP1 KDELR2 RPS12 PABPC1 WDR74 NAV2 VEPH1 SESN3 CASP3 CNTN4 OLFM2 SLC25A33 FGFR3 UFM1 RPL39 C1QL2 MGAT4C SERP1 FRMD4A SLC25A6 PPM1L CAPN3 CEBPA HRK MOXD1 RPS18 CALM1 RPS17 SLC35E1 OGFRL1 RPL36 ABHD3 NDUFAF2 LY6H CYP51A1 RGCC BTG1 ARL1 CHST1 RPL12 NANOS1 MCL1 TNC FHL2 RPS19 SLC25A4 UAP1L1

Column: 41593_2021_923_MOESM7_ESM.xlsx-DLN_C9-L1_ME-ME_blue
Caption: from patients with ALS, were found to be the highest in astroglia and DLNs: **4**  Significant WGCNA module eigengenes per cell type in C9-L1 and C9-L2 ALI-COs
Genes (144): DPY19L1 SYT1 FBXW7 ARL4D JCAD NEGR1 SEMA3A PDE1A MMP16 EFNB2 FOXP2 SFRP1 KCTD12 PTPRD PGM2L1 NXPH3 GRK3 GRM3 TSPO UBE2QL1 CNTN1 DMD MPPED1 HS3ST4 RPRM GSTP1 PLK2 TIAM2 GAS7 SSBP3 TSHZ3 GJC1 PHYHIPL NUAK1 LMO7 FLRT2 HIVEP2 NHSL1 GNG5 ARHGAP20 ADCY2 LDAF1 VSNL1 CRYM RYR2 CDC42EP3 NTRK2 SORCS1 LDB2 PRAG1 SOX5 C8orf34 SLIT1 ETFB NRCAM SCD5 ROBO2 IGSF21 SATB1 SYT6 ATRNL1 ETV1 PLXNA4 SSBP2 ACTR3B WASF1 PLPPR4 IGFBP5 IER5L CTNND2 SLC17A7 SMARCA2 KHDRBS3 RALYL KLHL14 EPHA3 PELI1 B3GALT2 SCG5 CLMP CYRIA POU3F2 ST3GAL1 FTH1 SPOCK1 PRKAR2B GRIK3 AKAP7 MEF2C HDAC9 ATP2B2 ITM2C TLE4 CDH11 SEMA3E PDE1C TRPM3 PPM1L RAPGEF5 MAL2 FAM13A CPNE5 FBXL17 BTG1 TENM3 PDS5B ASAH1 CST3 ZNF385D CDH2 CALY ARPP21 LRP1B CELF4 GUCY1A2 SESN3 KCNMA1 FEZF2 SYN3 PDZD2 KCNG1 LPL ACVR2A CADM2 PRICKLE2 PRKCB RAP2A MDGA2 CACNG3 CDH6 OLFM1 EPB41L4A KAZN ATP2B1 SOBP TBR1 SEL1L3 CD47 WNT4 PBX1 PRSS23 MGLL ATP1B1 RASL11B

Column: 41593_2021_923_MOESM7_ESM.xlsx-DLN_C9-L1_ME-ME_magenta
Caption: from patients with ALS, were found to be the highest in astroglia and DLNs: **4**  Significant WGCNA module eigengenes per cell type in C9-L1 and C9-L2 ALI-COs
Genes (41): ZBTB20 ZNF608 PHLDA1 IFI44 LMO1 INSM1 LHX2 PRSS12 C14orf132 SEZ6L HS6ST3 TMSB15A DDAH2 HUNK PGBD5 SH3RF3 NRP1 SOX11 DRAXIN MGAT4C RPL39 ZNF462 EZR NPTXR SCRG1 DCC PCDH9 SYT4 LMO4 FRMD4B CHST2 FGFR2 RPS4X DISP3 RPS6 TCF4 EFNA5 BHLHE22 KIF26B GPC2 PCDH8

Column: 41593_2021_923_MOESM5_ESM.xlsx-ULN-Gene
Caption: expressed genes (DEGs) in the scRNA-seq dataset for each cluster between the C9-L1 and H-L1/H-L**2**  DEGs by cell type for ISO-L2 versus C9-L2 ALI-COs
Genes (1088): RASD1 ZMAT2 ARHGAP21 DERL1 SEMA3A TAF1D HSP90AA1 STOX2 NETO2 DENND5B SMARCA2 ZEB2 GNAI1 NKAIN1 TRIM24 TAFA5 KLHL35 SGIP1 MAGI3 NUMA1 RAP1GDS1 ARFGEF1 NTRK3 FRY COMMD3 ATXN10 MAST2 MPC2 BAX USP3 FAM78B TTC28 MEX3D CSPP1 ARPC1A PPP1R10 LCORL CAMK2D ATF4 RPS3A PIN1 C3orf38 PTN FUBP1 TNIK HS6ST3 HMGB1 SLC4A8 SCAF11 VEGFA AKAP8L ZNF322 CDK14 WDR17 ACVR2A NUDT1 TBC1D14 ZNF428 ESYT2 ZHX1 SOX11 ELAVL4 ITSN1 SF3A2 RESF1 KLC1 SLC36A4 TNRC6B TUBA1A HLA-C NAB1 TMEM74 ZNF254 GOLGA8B WDR86 ZNF300 CADM1 MT-CO3 BORCS7 TUBB4A TRIM13 TRIQK PTPN4 DUT MAP2 DYNLL1 POLE4 GPRASP3 EEF2 TANC2 ZNF667 SLC22A23 PRKCA LMO3 TTC9 PHKB FNBP1 ROCK2 SCN2A ELOVL6 PDE1A NENF PEG10 ZNF292 ZNF706 VCAN SMAP1 PTP4A2 FAM13C ATP5F1E SLC25A29 NRIP1 SEMA4D CILK1 CFAP20 MSMO1 NR2F2 SLC35B4 UBB GABRB2 PHF6 LPIN1 ZNF454 DACT1 CHD9 ZNF493 CPE FUT9 AKAP6 ABHD6 SYF2 C1GALT1 LUC7L CEP126 FOXG1 YARS1 ASNS NARS1 C14orf132 DOK5 ARMH4 EIF2B3 UFC1 TBC1D9 FAM241B RBFOX1 CTTNBP2NL BTG1 CCT3 OSBPL8 SLC17A6 STAM WWC1 BCL11A HMGN3 ARPC2 TMEM150C IQCE CITED2 PSMB6 GGH RBPJ ZNF677 NR4A3 ZNF680 ANK3 SPOCK1 PGRMC2 RNF144A PRXL2A UFM1 FZD1 NLGN1 PTPRO HPS4 SRSF7 HIGD2A ZNF620 FRMD3 EPHA4 ACVR2B UBTF CLCN4 VPS13C PCLO NFIC ZNF821 RNF24 GET3 VGLL4 ING4 CNTNAP2 DPYD MYRIP CHN2 AMER2 ASF1A LSM4 ROGDI CCSER1 ACVR1C PTPRE GPR22 COXFA4 PACS1 ABRACL ARL4D RNF187 DCC EPHA5 OPHN1 ICA1 SRI C11orf96 NDRG4 NUDT11 RFX3 IER5L NRP1 SNRPA1 NAA16 RSRC2 KIF1A KDSR CEP350 CAMKV CHD6 GRIA2 GNB4 NCOA1 TPT1 ABLIM1 RPL22L1 ACBD6 RAC3 USP31 ITGB1BP1 SHTN1 HACL1 LBR FKBP1B ATP2B2 IGLON5 HILPDA INPP5F TPM3 SNRPB2 DAB1 PLK2 PPP2R2A CD59 SCD5 KMT2A SESN1 RPS24 NPEPPS SMC5 SLC39A10 RIMS1 NRCAM PARK7 EPHA3 CHCHD2 SLA SNAP25 PRKAA2 HES4 TMEM167B CERT1 EZR SH3BP5 CD24 ERO1A CNOT2 NRP2 FOXN3 GABRA2 HMGN2 LRP8 SPSB3 SLC8A1 IGF2R LRRTM2 DCLK3 UBE2E3 HIF1A BLCAP SUB1 ISLR2 MLLT3 LINGO1 MRPS27 KIF3C CTBP2 TCEAL9 DPP6 AKAP12 CDH11 KIAA1586 DOK6 TCF4 CALD1 CCBE1 UHRF2 GTF2H5 TBCA GALNT10 KCNJ6 WASF3 SYT1 HUNK KIAA0319 GADD45G ATP2B4 TRMT9B CDK8 SRGAP1 BCL7A ATP2C1 LHFPL6 GOLIM4 PITPNC1 TDP2 PFKP MT-CO2 CERS6 CIBAR1 MAPK8 AP1S2 OGA OCIAD2 FRYL ELAVL2 CAMK2B LRRC3B PAXBP1 GRIN2B GAREM1 ZNF506 OSBPL1A RGS12 RAB3B COX7A2 ADD1 CNOT4 NEDD8 DSEL MARCKS NAV1 H1-4 MCRIP1 GAP43 PHLDA1 LPIN2 GOLGA8A ANKRD12 MT-ND4 AFF3 PGAP1 C1orf21 STX16 MYO6 CFAP68 TNRC6A TEAD1 ADAM23 TLN2 MT-CO1 SGTB TMEM263 CSMD1 CLTB CDC42 MYO5A CHD5 VCP KCNMB4 TNR ROCK1 SEPTIN11 MT-ND1 SPRING1 CPEB4 RUNX1T1 CACNG4 TRIM22 DNAJC6 DCTN4 CADM3 CAMKK2 THAP2 RPS4Y1 MEX3B PPP2R1A SINHCAF KIAA1328 SNCAIP HEATR6 PAK3 CALY TRMT112 HMGB2 CTTNBP2 TSPAN13 ZNF583 SARAF GLRX EFNB2 CACYBP KHDRBS3 THTPA PPM1K STMN2 PPP1R1A GAPDH SRGAP2 DNAAF2 SDC3 SEZ6L ZNF669 UCHL1 CACNB4 SYNE1 SLITRK4 RND3 PHPT1 YWHAE KLHL5 TLE4 JADE1 COX6C CDH4 DPY19L1 ZNF704 EIF5 PLEKHA1 FHL1 FAM13A UBXN4 ZNF484 PREPL CNTFR JAKMIP1 UQCC2 RICTOR NUDT3 PIBF1 SENP6 PTAR1 KCNK12 TMPO RPS29 PAPSS1 MORF4L2 PRKAR2B ABCD3 BUB3 PTPN2 JAK1 SPIRE1 H2AZ2 HERC3 CLVS2 ZNF248 NCAM1 ACTR2 HYCC1 FLRT2 CYRIA PGK1 RAB2A SORBS2 PRKACB AKAP13 MT-ATP6 SFRP1 TUBB4B TSPAN7 PPP1R14B SV2A SLC5A3 GMPS TRIP12 GPR85 MARK1 MLLT11 RABGAP1L LY6H HSDL1 DCLK2 FAM110B SPTBN1 DDIT4 NUDT4 SOBP SKIC3 N4BP2 PPP1R14C RSRP1 IL17RD RASL10A HSD11B1L SCP2 EIF1B ITGB1 MRAS PLEKHA8 TBK1 RASGRP1 SFSWAP DTWD1 CD164 SEL1L LAMP1 CCNG2 MSRB2 ZNF483 SLC44A1 CEP57L1 ZBTB18 CEP44 ENC1 PLCG2 ITM2B ZNF737 MEF2C EEA1 RNF2 PIK3R1 LY6E LRRC7 SLIT1 CDV3 CADM2 PAM HNRNPU PHIP ACTL6B ZNF804A NDUFB2 C15orf61 EGR1 SERP1 PDE4D EHBP1 ST3GAL6 SLC43A2 ADAR MCTP1 USP46 ENOX1 TMSB4X TRIM27 ZNF253 SAP30 ODC1 ARRDC4 UPF3B SLAIN1 GUCY1A2 ZNF84 SERTAD1 ARPC5 PLXNA4 SOX4 SSR3 AUTS2 CCDC88A TMOD1 CPLX2 SATB2 PFDN2 L1CAM RPL8 NUAK1 RBM33 SESN3 EXOSC10 CEP63 SEC61B ESD KMT2E CDO1 CNR1 ZNF331 ZNF195 RGL1 PTPRZ1 PCMTD1 SSBP3 IGF2BP2 H2AZ1 RFLNB TMX4 SETD5 ARL8A ELF2 TUSC1 STMN4 PFN1 FBXO11 EPHB1 CAMTA1 ZNF430 PDAP1 RPS5 MGAT4C ROBO1 FBXO30 STX6 DAPK1 FSCN1 TET1 PRDX1 PHACTR4 MDK ANP32B ZNF462 MEIS2 SRM TBC1D15 KCNN3 DDX39A CDK13 MRPS6 H2AX ARID1B IGF1R CHN1 CACNG8 CAMK4 SKA2 SEMA3C CDKN1B MACROD2 NCAN NPTXR SYNRG SPAG9 YWHAH TMSB10 C1orf216 BBLN EPB41L5 MIEN1 TECR LIN7A ADGRV1 MPPED2 SEMA6D QSER1 TMEM14C SRSF10 CALM3 ASCL1 KHDRBS1 PSIP1 SAT1 TSC22D1 TLE3 PALMD DPYSL2 C9orf72 TMEM196 H1-0 TIAL1 KBTBD2 RNF5 VDAC1 FANCF GCNT1 LMNB1 NR2F1 C1orf115 ATP1B3 ALDH9A1 ABHD2 FRRS1L FAM3C SH3GLB1 CCNB1IP1 TARS1 KLHL24 PTX3 RAD23B PCYOX1 SERPINE2 CENPC SBF2 KANSL1L MN1 NSD3 CREBRF ATP5MC1 NEUROD6 MAP1LC3A HSPA4 EIF4EBP1 IGSF3 KRR1 ABCD4 VSTM2B ZMYM5 IDS RPS27L DSTYK FJX1 KIF26B RCN2 YEATS2 HOOK3 FZD3 TUBA1B DOCK9 ECPAS ANKDD1A TMEM108 ZNF43 INA WDR11 MSI2 SIAH1 NSMF NFIA MT-ND3 BPNT2 SOCS5 CEP15 GABRG3 TMEM181 DLG1 TIAM2 ZDHHC21 PLCL2 GTF3C6 NDRG1 SRSF2 H2AC25 ABI2 TRAF3 ZNF708 SLC4A10 GNG5 GPBP1 TAFA1 AKAP7 PPDPF SLC35F1 KIF21A BACH2 FGFR2 GLUL RNF130 PPIP5K2 DEF8 TMEM160 GLRA2 CSNK1G3 SLF1 TPM4 ELAVL3 RERE TFDP2 TRIM9 TOP2B SLC25A4 ARHGEF7 SYBU SYT13 FAM217B NKAIN3 UBN2 ARG2 CCND2 ETFB FGFBP3 FABP7 PAG1 TAF15 MMP16 NPAT IGFBPL1 OAT KMT2C ANP32E MIDN TRIP11 SHB STXBP5 ARGLU1 COG6 MT-ND4L GNAO1 TBR1 CMIP CHD4 NAP1L1 HMGCR RNF182 SECISBP2 SEMA6A IGDCC3 CRIPT MACIR TPI1 ROBO2 SAT2 NFIX TULP4 LHX2 C1orf35 COG5 TBCB NARF H3-3A ARHGDIG NEUROD2 SHISA9 FAT3 ZNF711 DISP3 LAGE3 BICD1 RTN4 PAK5 NCK2 CNKSR2 SMIM14 ACTR10 R3HDM1 KIFAP3 UBXN2A PPFIBP1 AKIRIN2 NAIP GRIA1 MBTPS1 OLFM2 RPS27A NBPF1 ARFIP1 ID2 SSBP2 IDH3G SMARCC1 NPR3 PTPRF NAV2 MMP24 ADGRG1 EPRS1 EEF1B2 TRIB2 SERINC1 PLD3 PICALM CELSR2 UGGT2 CSNK1A1 ACOT13 SOX5 SELENOW NICOL1 PUS7L TMEM18 ATP6V0E2 KCNK2 FTH1 CELF4 CEP120 TSC22D2 BCL11B NHLRC3 SMS CECR2 INSM1 GLCE PHF20L1 SLC25A11 SIPA1L1 KBTBD6 BAZ2B FAM149A TENM4 AKT3 AP2M1 PLPPR1 AMOTL2 SETBP1 ZNF250 PACC1 BACH1 PSMD1 PTP4A1 TLK1 SEZ6L2 NAP1L5 HK1 PTTG1IP EDF1 HIPK2 SMAD2 HPCAL1 ARFGEF3 ADD2 SSTR2 CHL1 CCDC71L SNX7 RSBN1 MTURN TSPAN5 SNCB BRI3 HDAC4 MLF1 RPS15A GNAS CDC42EP3 CHST2 STAT3 PRKAR1A ATP6V0B CBLB ZSWIM6 POU3F1 CXADR LMO1 MSRA ARID4B ANK2 REEP1 SH3BGRL3 FRMD4B PHACTR1 CLMP EIF3H ZNF626 PIAS1 QKI HSPA14 SHC3 BBX AP2B1 CYTH1 ZPR1 BRK1 DYNC1I1 GPX1 ARMCX1 SNRK TMEM161B MAP1A AFDN YWHAB TIA1 DISP2 HES6 FUT8 VLDLR SYT4 DUSP16 C1QTNF4 PLPPR5 KCNQ3 MPHOSPH8 SSX2IP API5 MCUR1 DOCK4 SLC38A2 BASP1 AIG1 BAZ1A BCAP29 EIF3M LDHA ST6GAL2 BEX4 XKR4 CCDC50 PCDH10 CORO2B MKLN1 SYT16 NFIB CAP2 VXN CSRNP3 NEO1 FZD7 HEXIM1 ANKRD11 ADGRL3 MEIS3 SQLE CFAP263 ARL10 DHPS MORC3 IFIT5 HMGB3 VAMP2 SCN3B ATP5MC2 PTK2 TMEM158 CSMD2 VOPP1 DEK KREMEN1 NIPBL TLE1 TSPAN18 CADPS PDHA1 PID1 FNBP4 ARPP21 HAGH UBLCP1 FLOT1 SH3GL2 CBX4 TPGS2 ANKS1B AKAP11 MTSS1 SRSF11 EZH2 HPCA LONRF1 CARS1 FTL WNK3 PRRC2C ZNF570 MTHFD2L SPIDR SCRG1 HSD17B4 ATCAY RIOK3 F2R ZMIZ1 SERBP1 NKTR PDE4B DNM3 TTC9B CRACD LIMCH1 GRIA3 LRRTM4 MT-CYB MXI1 SH3KBP1 FEZ1 PSMG3 CCNI SFPQ NECTIN1 HMGCS1 DPYSL3 DCX NEXMIF INAFM1 FOS SLC1A2 TOX3 MAP3K13 GTF2F2 ADRA2A GATAD1 CTNNA2 RUFY2 DLG2 LDHB CTNND2 APLP2 SPRED1 MEF2A MYT1L ATXN1 H1-3 PLGRKT LRRN1 LPCAT4
